Paper: PMC12205321
Gene lists read by software from the paper's tables and supplementary files (Rummagene). Names were converted to human gene symbols, whatever the organism studied; row order is not kept.

Column: main.nxml-Table_4-Genes
Genes (15): KRT17, ESRP1, ELL2, KIF7, ARHGDIB, SLC50A1, CNRIP1, STC2, S100A3, PLBD1, LRATD2, CD40, POLR2L, TRIM62, BBOF1

Column: mmc1.pdf-0-Genes
Genes (30): ELL2, STC2, TRIM62, PLAT, TMTC2, SLC50A1, NME4, GRB7, KIF7, PDZRN3, CNRIP1, DDR2, POLR2L, GJB4, TRIM5, ARHGDIB, CD40, PLBD1, ACSS3, TMEM45B, S100A14, BBOF1, KRT17, C3orf18, TC2N, ESRP1, GPX7, C3, LRATD2, S100A3

Column: mmc1.pdf-0-Genes_1
Genes (30): KYNU, LDHB, RPL22L1, TWIST2, EPHA7, PHGDH, P4HA2, CST7, IER5L, S100A6, POSTN, CEMIP, FAT1, FERMT2, HS6ST2, IFITM2, CCNB1IP1, KDELR3, F2RL2, COL1A2, SLC16A6, MAGEH1, KRT8, ZNF367, MT-ND4, PCOLCE2, NPIPB15, CBLC, GRIK2, GPM6B
